Paper: PMC9164468
Source: Rummagene, which extracts columns of genes from supplementary tables. Genes are given as human symbols even where the study used another organism, and not in the table's order.

Column: 13073_2022_1056_MOESM1_ESM.xlsx-S4_GISTIC_Amplification_peaks-3p25_2
Caption: Patients were recruited consecutively from 2005 to 20**1**  Additional file 1: Readme. Index page for the constituent tables in this file. Table S1. Clinical phenotype for the 96 patients in the BCPP cohort. Table S2. Somatic mutations: Single Nucleotide variants (SNVs) and Insertion/ Deletions (InDels) identified from Whole-exome sequencing (WES). Table S3. All mutated genes ordered by their mutation recurrence count. Table S4. GISITIC identified focal Copy Number Amplification peaks. Table S5. GISITIC identified focal Copy Number Deletion peaks. Table S6. MSigDB (hallmark gene sets) for genes differentially expressed in Bad versus Good outcome in G3pT1 tumours. Table S7. Differentially expressed genes in ARNT altered versus samples wild-type for ARNT. Table S8. Differentially expressed in ERBB2 altered versus samples wild-type for ERBB2. Table S9. Genomic alteration recurrence frequencies as identified in NMIBC (this cohort) and TCGA MIBC (as seen in cBioPortal)
Genes (11): ATG7 CAND2 MKRN2 PPARG RAF1 SYN2 TAMM41 TIMP4 TMEM40 TSEN2 VGLL4

Column: 13073_2022_1056_MOESM1_ESM.xlsx-S4_GISTIC_Amplification_peaks-12q15
Genes (5): CPM CPSF6 LYZ MDM2 SLC35E3

Column: 13073_2022_1056_MOESM1_ESM.xlsx-S4_GISTIC_Amplification_peaks-11q13_3
Genes (16): ANO1 CCND1 CTTN DHCR7 FADD FGF19 FGF3 FGF4 IGHMBP2 LTO1 MRGPRD MRGPRF MYEOV PPFIA1 SHANK2 TPCN2

Column: 13073_2022_1056_MOESM1_ESM.xlsx-S4_GISTIC_Amplification_peaks-1q23_3
Genes (15): ADAMTS4 ARHGAP30 B4GALT3 DEDD F11R ITLN2 KLHDC9 NECTIN4 NIT1 PFDN2 PPOX TSTD1 UFC1 USF1 USP21

Column: 13073_2022_1056_MOESM1_ESM.xlsx-S4_GISTIC_Amplification_peaks-8q22_3
Genes (7): GRHL2 NCALD PABPC1 RRM2B SNX31 YWHAZ ZNF706

Column: 13073_2022_1056_MOESM1_ESM.xlsx-S4_GISTIC_Amplification_peaks-19p12
Genes (7): RPSA2 ZNF254 ZNF675 ZNF681 ZNF724 ZNF726 ZNF91

Column: 13073_2022_1056_MOESM1_ESM.xlsx-S4_GISTIC_Amplification_peaks-19q13_2
Genes (9): C19orf33 CATSPERG GGN KCNK6 PSMD8 RASGRP4 SPRED3 TSLIG3C YIF1B

Column: 13073_2022_1056_MOESM1_ESM.xlsx-S4_GISTIC_Amplification_peaks-10p15_1
Genes (41): ADARB2 AKR1C1 AKR1C2 AKR1C3 AKR1C4 AKR1C8 AKR1E2 ANKRD16 ASB13 ATP5F1C CALML3 CALML5 CELF2 DIP2C FBH1 GATA3 GDI2 GTPBP4 IDI1 IDI2 IL15RA IL2RA ITIH2 ITIH5 KIN KLF6 LARP4B NET1 PFKFB3 PFKP PITRM1 PRKCQ RBM17 SFMBT2 TAF3 TASOR2 TUBAL3 TUBB8 UCN3 WDR37 ZMYND11

Column: 13073_2022_1056_MOESM1_ESM.xlsx-S4_GISTIC_Amplification_peaks-6p22_3
Genes (8): CDKAL1 DCDC2 E2F3 HDGFL1 MBOAT1 NRSN1 PRL SOX4

Column: 13073_2022_1056_MOESM1_ESM.xlsx-S4_GISTIC_Amplification_peaks-16p13_2
Genes (6): ABAT CARHSP1 HAPSTR1 PMM2 TMEM186 USP7

Column: 13073_2022_1056_MOESM1_ESM.xlsx-S4_GISTIC_Amplification_peaks-4p16_3
Genes (9): FAM53A FGFR3 LETM1 MAEA NSD2 SLBP TACC3 TMEM129 UVSSA

Column: 13073_2022_1056_MOESM1_ESM.xlsx-S4_GISTIC_Amplification_peaks-8p11_23
Genes (14): ADGRA2 ADRB3 ASH2L BAG4 BRF2 EIF4EBP1 ERLIN2 GOT1L1 KCNU1 LSM1 PLPBP RAB11FIP1 STAR ZNF703

Column: 13073_2022_1056_MOESM1_ESM.xlsx-S4_GISTIC_Amplification_peaks-17q12
Genes (7): ERBB2 MIEN1 PGAP3 PNMT PPP1R1B STARD3 TCAP

Column: 13073_2022_1056_MOESM1_ESM.xlsx-S4_GISTIC_Amplification_peaks-1p34_3
Genes (8): AKIRIN1 BMP8A GJA9 MACF1 MYCBP NDUFS5 RHBDL2 RRAGC

Column: 13073_2022_1056_MOESM1_ESM.xlsx-S4_GISTIC_Amplification_peaks-2q11_2
Genes (9): C2orf15 EIF5B LIPT1 LYG1 LYG2 MITD1 MRPL30 TSGA10 TXNDC9

Column: 13073_2022_1056_MOESM1_ESM.xlsx-S4_GISTIC_Amplification_peaks-13q12_3
Genes (11): ALOX5AP B3GLCT HMGB1 HSPH1 KATNAL1 MEDAG MTUS2 SLC7A1 TEX26 UBL3 USPL1

Column: 13073_2022_1056_MOESM1_ESM.xlsx-S4_GISTIC_Amplification_peaks-20q13_12
Genes (34): ADA CCN5 FITM2 GDAP1L1 GTSF1L HNF4A IFT52 JPH2 KCNK15 KCNS1 L3MBTL1 MATN4 MYBL2 OSER1 PABPC1L PI3 PKIG PTPRT R3HDML RBPJL RIMS4 SEMG1 SEMG2 SERINC3 SGK2 SLPI SRSF6 STK4 TOMM34 TOX2 TTPAL WFDC12 WFDC5 YWHAB

Column: 13073_2022_1056_MOESM1_ESM.xlsx-S4_GISTIC_Amplification_peaks-12p13_33
Genes (14): ADIPOR2 B4GALNT3 CACNA2D4 CCDC77 ERC1 FBXL14 IQSEC3 KDM5A NINJ2 RAD52 SLC6A12 SLC6A13 WNK1 WNT5B

Column: 13073_2022_1056_MOESM1_ESM.xlsx-S4_GISTIC_Amplification_peaks-3q26_2
Genes (20): ACTRT3 CLDN11 EIF5A2 GPR160 LRRC31 LRRC34 LRRIQ4 MECOM MYNN PHC3 PLD1 PRKCI RPL22L1 SAMD7 SEC62 SKIL SLC2A2 SLC7A14 TMEM212 TNIK

Column: 13073_2022_1056_MOESM1_ESM.xlsx-S4_GISTIC_Amplification_peaks-17p11_2
Genes (8): ALDH3A2 B9D1 EPN2 MAPK7 MFAP4 RNF112 SLC47A1 SLC47A2

Column: 13073_2022_1056_MOESM1_ESM.xlsx-S4_GISTIC_Amplification_peaks-20q11_21
Genes (19): BCL2L1 COX4I2 DEFB115 DEFB116 DEFB118 DEFB119 DEFB121 DEFB123 DEFB124 DUSP15 FOXS1 HM13 ID1 MCTS2 MYLK2 PDRG1 REM1 TPX2 TTLL9

Column: 13073_2022_1056_MOESM1_ESM.xlsx-S4_GISTIC_Amplification_peaks-13q34
Genes (36): ADPRHL1 ANKRD10 ARHGEF7 ATP11A ATP4B CARS2 CDC16 CHAMP1 COL4A1 COL4A2 CUL4A DCUN1D2 F10 F7 GAS6 GRK1 GRTP1 ING1 IRS2 LAMP1 MCF2L MYO16 NAXD PCID2 PROZ RAB20 RASA3 SLC9D1 SOX1 SPACA7 TEX29 TFDP1 TMEM255B TNFSF13B TUBGCP3 UPF3A

Column: 13073_2022_1056_MOESM1_ESM.xlsx-S5_GISTIC_Deletion_peaks-2q37_1
Genes (5): CHRNG EFHD1 EIF4E2 KCNJ13 TIGD1

Column: 13073_2022_1056_MOESM1_ESM.xlsx-S5_GISTIC_Deletion_peaks-12q13_13
Genes (32): CSAD EIF4B IGFBP6 KRT1 KRT18 KRT2 KRT3 KRT4 KRT5 KRT6A KRT6B KRT6C KRT7 KRT71 KRT72 KRT73 KRT74 KRT75 KRT76 KRT77 KRT78 KRT79 KRT8 KRT81 KRT82 KRT83 KRT84 KRT85 KRT86 SOAT2 SPRYD3 TNS2

Column: 13073_2022_1056_MOESM1_ESM.xlsx-S5_GISTIC_Deletion_peaks-19p12
Genes (14): RPSA2 UQCRFS1 ZNF254 ZNF257 ZNF492 ZNF675 ZNF676 ZNF681 ZNF724 ZNF726 ZNF729 ZNF91 ZNF98 ZNF99

Column: 13073_2022_1056_MOESM1_ESM.xlsx-S5_GISTIC_Deletion_peaks-6p22_2
Genes (27): H1-1 H1-2 H1-3 H1-4 H1-6 H2AC4 H2AC6 H2AC7 H2AC8 H2BC3 H2BC5 H2BC9 H3C1 H3C2 H3C3 H3C4 H3C6 H3C7 H3C8 H4C1 H4C2 H4C3 H4C4 H4C5 H4C6 H4C7 HFE

Column: 13073_2022_1056_MOESM1_ESM.xlsx-S5_GISTIC_Deletion_peaks-5q13_2
Genes (15): BDP1 CARTPT GTF2H2 GTF2H2C GTF2H2C_2 MARVELD2 MCCC2 NAIP OCLN RAD17 SERF1A SERF1B SMN1 SMN2 TAF9

Column: 13073_2022_1056_MOESM1_ESM.xlsx-S5_GISTIC_Deletion_peaks-10q23_33
Genes (15): ACSM6 CYP2C18 CYP2C19 CYP2C8 CYP2C9 FFAR4 FRA10AC1 HELLS LGI1 NOC3L PDE6C PLCE1 RBP4 SLC35G1 TBC1D12

Column: 13073_2022_1056_MOESM1_ESM.xlsx-S5_GISTIC_Deletion_peaks-8p23_1
Genes (75): AGPAT5 ANGPT2 ARHGEF10 BLK C8orf74 CLDN23 CLN8 CSMD1 CTSB DEFA1 DEFA1B DEFA3 DEFA4 DEFA5 DEFA6 DEFB1 DEFB103A DEFB103B DEFB104A DEFB104B DEFB105A DEFB105B DEFB106A DEFB106B DEFB107A DEFB107B DEFB109B DEFB130A DEFB134 DEFB135 DEFB136 DEFB4A DEFB4B DLGAP2 ERI1 ERICH1 FAM167A FAM86B1 FAM86B2 FAM90A10 FAM90A14 FAM90A18 FAM90A19 FAM90A7 FAM90A8 FAM90A9 FBXO25 FDFT1 GATA4 KBTBD11 LONRF1 MCPH1 MFHAS1 MSRA MTMR9 MYOM2 NEIL2 OR4F21 PINX1 PPP1R3B PRAG1 PRSS55 RP1L1 SLC35G5 SOX7 SPAG11A SPAG11B TDRP TNKS USP17L2 XKR5 XKR6 ZNF596 ZNF705D ZNF705G

Column: 13073_2022_1056_MOESM1_ESM.xlsx-S5_GISTIC_Deletion_peaks-10p12_1
Genes (15): ABI1 ACBD5 ANKRD26 APBB1IP GAD2 GPR158 MASTL MKX MPP7 MYO3A ODAD2 PDSS1 PTCHD3 RAB18 YME1L1

Column: 13073_2022_1056_MOESM1_ESM.xlsx-S5_GISTIC_Deletion_peaks-17q21_2
Genes (28): KRTAP1-1 KRTAP1-3 KRTAP1-5 KRTAP16-1 KRTAP17-1 KRTAP2-1 KRTAP2-2 KRTAP2-4 KRTAP3-1 KRTAP3-2 KRTAP3-3 KRTAP4-1 KRTAP4-11 KRTAP4-12 KRTAP4-2 KRTAP4-3 KRTAP4-4 KRTAP4-5 KRTAP4-6 KRTAP4-7 KRTAP4-8 KRTAP4-9 KRTAP9-1 KRTAP9-2 KRTAP9-3 KRTAP9-4 KRTAP9-8 KRTAP9-9

Column: 13073_2022_1056_MOESM1_ESM.xlsx-S5_GISTIC_Deletion_peaks-3p14_3
Genes (175): ABHD14A ABHD14A-ACY1 ABHD14B ABHD6 ACOX2 ACTR8 ACY1 ADAMTS9 ALAS1 AMIGO3 AMT APEH APPL1 ARF4 ARHGEF3 ARL6IP5 ASB14 ATXN7 BAP1 BSN C3orf18 C3orf49 C3orf62 CACNA1D CACNA2D2 CACNA2D3 CADPS CAMKV CCDC66 CCDC71 CDHR4 CEP15 CFAP20DC CHDH CISH CYB561D2 DAG1 DALRD3 DCAF1 DCP1A DENND6A DNAH1 DNAH12 DNASE1L3 DOCK3 DUSP7 EIF4E3 EOGT ERC2 FAM107A FAM3D FEZF2 FHIT FLNB FOXP1 FRMD4B GLT8D1 GLYCTK GMPPB GNAI2 GNAT1 GNL3 GPR27 GPR62 GPX1 GRM2 HEMK1 HESX1 HYAL1 HYAL2 HYAL3 IFRD2 IHO1 IL17RB IL17RD IMPDH2 INKA1 IP6K1 IQCF1 IQCF2 IQCF3 IQCF5 IQCF6 ITIH1 ITIH3 ITIH4 KBTBD8 KCTD6 KLHDC8B LAMB2 LMOD3 LRIG1 LRTM1 LSMEM2 MAGI1 MANF MAPKAPK3 MITF MON1A MST1 MST1R MUSTN1 NDUFAF3 NEK4 NICN1 NISCH NPRL2 NT5DC2 PARP3 PBRM1 PCBP4 PDE12 PDHB PHF7 POC1A PPM1M PRICKLE2 PRKCD PROK2 PSMD6 PTPRG PXK QRICH1 RAD54L2 RASSF1 RBM15B RBM5 RBM6 RFT1 RHOA RNF123 RPL29 RPP14 RRP9 RYBP SELENOK SEMA3B SEMA3F SEMA3G SFMBT1 SHQ1 SLC25A26 SLC38A3 SLMAP SNTN SPATA12 SPCS1 STAB1 STIMATE STIMATE-MUSTN1 SUCLG2 SYNPR TAFA1 TAFA4 TASOR TCTA TEX264 THOC7 TKT TLR9 TMEM115 TMF1 TNNC1 TRAIP TUSC2 TWF2 UBA3 UBA7 UQCC5 USP19 USP4 WDR6 WDR82 WNT5A ZMYND10

Column: 13073_2022_1056_MOESM1_ESM.xlsx-S5_GISTIC_Deletion_peaks-1p32_3
Genes (23): ACOT11 BSND C8A C8B CIMAP2 DAB1 DHCR24 FAM151A FYB2 JUN MROH7 MYSM1 OMA1 PARS2 PCSK9 PLPP3 PRKAA2 SSBP3 TACSTD2 TMEM61 TTC22 TTC4 USP24

Column: 13073_2022_1056_MOESM1_ESM.xlsx-S5_GISTIC_Deletion_peaks-11p15_4
Genes (8): ADM DENND5A IPO7 SBF2 SWAP70 TMEM41B WEE1 ZNF143

Column: 13073_2022_1056_MOESM1_ESM.xlsx-S5_GISTIC_Deletion_peaks-22q11_23
Genes (10): CABIN1 DDT DDTL GSTT1 GSTT2 GSTT2B GSTT4 LOC391322 MIF SUSD2

Column: 13073_2022_1056_MOESM1_ESM.xlsx-S5_GISTIC_Deletion_peaks-16p12_2
Genes (16): CDR2 COG7 EEF2K HS3ST2 IGSF6 METTL9 MOSMO NPIPB3 OTOA PDZD9 POLR3E SCNN1B SCNN1G UQCRC2 USP31 VWA3A

Column: 13073_2022_1056_MOESM1_ESM.xlsx-S7_ARNT_alteration-Gene_ID
Genes (57): ACVR2B AIF1 ALOX5AP ARHGEF11 ARNT ASH1L BOLA1 CALHM6 CD3G CHTOP CLK2 CRTC2 DEDD DENND4B ENSA ENTREP3 GOLPH3L GPHRA GPR171 GPR183 ICOS IL12RB2 IL21R IL7R LGI2 LYSMD1 MRPL9 MSTO1 NIT1 NUDT17 PI4KB PIK3CG PIP5K1A POGZ POLR3C PPOX PROCA1 PRPF3 PRUNE1 PSMD4 RPRD2 RUSC1 SETDB1 SF3B4 SLFN12 SNX27 SPOCK2 TADA1 TARS2 TBC1D22B TUFT1 UBAP2L USP21 VPS45 VPS72 YY1AP1 ZNF687

Column: 13073_2022_1056_MOESM1_ESM.xlsx-S7_ARNT_alteration-hgnc_symbol
Genes (58): ACVR2B AIF1 ALOX5AP ARHGEF11 ARNT ASH1L BOLA1 CALHM6 CD3G CHTOP CLK2 CRTC2 DEDD DENND4B ENSA ENTREP3 GOLPH3L GPHRA GPR171 GPR183 ICOS IL12RB2 IL21R IL7R LGI2 LYSMD1 MRPL9 MSTO1 NIT1 NUDT17 PI4KB PIK3CG PIP5K1A POGZ POLR3C PPOX PROCA1 PRPF3 PRUNE1 PSMD4 RPRD2 RUSC1 SCNM1 SETDB1 SF3B4 SLFN12 SNX27 SPOCK2 TADA1 TARS2 TBC1D22B TUFT1 UBAP2L USP21 VPS45 VPS72 YY1AP1 ZNF687

Column: 13073_2022_1056_MOESM1_ESM.xlsx-S8_ERBB2_alteration-Gene_ID; 13073_2022_1056_MOESM1_ESM.xlsx-S8_ERBB2_alteration-hgnc_symbol
Genes (16): C10orf95 CD151 CDK12 CEP95 COG1 CYBA FABP4 NRCAM POLG2 PRPSAP1 RABL2A SNAPC2 STXBP4 TCAP TLK2 WSB1

Column: 13073_2022_1056_MOESM1_ESM.xlsx-S9_Recurrence_frequencies-Gene
Genes (37): APC ARID1A ARNT ATM AXIN2 BAP1 BRCA1 CCND1 CDH1 CDKN2A CHEK2 CREBBP EP300 ERBB2 ERBB3 FAT1 FBXW7 FGFR3 GATA3 HSP90AA1 KDM6A KMT2C KMT2D LRP1B MDM2 NECTIN4 NF1 PDE4DIP PIK3CA PPARG RAF1 RB1 RNF213 SPEN STAG2 TP53 TSC1
